Paper: PMC2697600
Gene lists read by software from the paper's tables and supplementary files (Rummagene). Names were converted to human gene symbols, whatever the organism studied; row order is not kept.

Column: bi9001826.nxml--atom
Caption: is also considered. The atom-specific rmsds for W7’s non-hydrogen atoms are listed in Table **4**  Root-Mean-Square Deviations for the Non-Hydrogen Atoms of W7 in the Cross-Validation TrialsC1C9C2C8S1C10C7C3C6C4C5
Genes (9): C12orf57 C2 C3 C4A C5 C6 C7 C9 PSMD1
